Paper: PMC7833036
Gene lists read by software from the paper's tables and supplementary files (Rummagene). Names were converted to human gene symbols, whatever the organism studied; row order is not kept.

Column: mmc3.docx-0-B_cell
Genes (10): BACH2, HVCN1, BANK1, FCRL3, CD79B, BTLA, FCRL1, BLK, RALGPS2, CD79A

Column: mmc3.docx-0-B_cell_1
Genes (9): FCRL3, CD79B, CD79A, HVCN1, BANK1, BACH2, BTLA, BLK, FCRL1

Column: mmc3.docx-0-CD4_regulatory_T_cells
Genes (6): IL5, GPR15, FOXP3, CTLA4, IL32, IL4

Column: mmc3.docx-0-T_cell_activition
Genes (7): GZMB, GZMA, NKG7, PRF1, IFNG, CST7, CCL4

Column: mmc3.docx-0-Type_1_interferon
Genes (10): IRF7, RSAD2, MX1, MX2, IFIT3, DDX4, IFIT2, TNFSF10, ISG20, IFIT1

Column: mmc3.docx-0-Treg
Genes (66): NETO2, IL21R, CHST2, TFRC, IL1R1, AHCYL1, CD177, RNF145, ANKRD10, CHST7, HS3ST3B1, GRSF1, TNFRSF18, CSF1, IKZF2, ZBTB38, JAK1, SOCS2, FKBP1A, BCL2L1, IL12RB2, ICOS, HTATIP2, LIMA1, CCR8, CD274, TNFRSF4, NDFIP2, LTA, NAB1, HSDL2, RRAGB, LAPTM4B, CASP1, ACSL4, ADPRH, TMT1A, IL1R2, VDR, ADAT2, SSH1, TRAF3, GCNT1, LEPROT, ERI1, LY75, SLC35F2, SSTR3, NPTN, NFAT5, ACP5, CSF2RB, TMEM184C, CTSC, PTPRJ, LAYN, CADM1, ZNF282, CTLA4, MAGEH1, BATF, THADA, ENTPD1, KSR1, CHRNA6, LAX1

Column: mmc3.docx-2-Gene_Symbol
Genes (24): TXNRD1, ALDH3A1, PAH, G6PD, UGT1A3, HGD, UGT1A6, UGT1A8, AKR1C2, GPX2, UGT1A9, NQO1, AKR1C3, CBR3, SLC7A11, AFP, ABCC2, GCLC, CBR1, AKR1C1, TAT, AKR1B10, EGF, SRXN1

Column: mmc3.docx-3-Gene_Symbol
Genes (37): PLCB4, NOS3, PPARGC1A, ME1, G6PD, PTGR1, GPX2, NQO1, MUC5AC, ODC1, AR, AKR1C3, AKR1C1, GCLC, GSR, CBR3, SORD, QSOX1, GCLM, SRXN1, SLC1A7, SOX9, CBR1, EPHX2, AKR1C2, ALDH3A1, AKR1C4, EGF, HKDC1, SLC7A2, LPAR1, EPHX1, PFKM, KIT, IRS1, AKR1B10, SLC7A11
